Paper: PMC6257957 (part 1 of 2)
Gene lists read by software from the paper's tables and supplementary files (Rummagene). Names were converted to human gene symbols, whatever the organism studied; row order is not kept.

Column: 12915_2018_608_MOESM2_ESM.xlsx-ST1-hgnc_symbol
Caption: migrated without constriction and unmigrated cells identified 304 genes that were significantly upregulated and **2**  Table S1. Significantly differentially expressed genes. All genes with significantly differential gene expression (FDR < 0.05) between either 5-μm pores compared to control, 14-μm pores compared to control, or 5-μm pores compared to 14-μm pores. Sets refer to those described on page 4 (Transcriptional changes after migration and remodeling are distinct). HUGO gene names, Ensembl gene names and IDs are provided as identifiers. Columns suffixed with ‘_5’ represent results from 5-μm pore compared to control. Columns suffixed with ‘_14’ represent results from 14-μm pore compared to control. Columns suffixed with ‘_5v14’ represent results from 5-μm pore compared to 14-μm pore. The ‘padj’ shows the FDR adjusted p value. (XLSX 258 kb)
Genes (1678): AARS1, AASDHPPT, ABCA1, ABCA13, ABCB8, ABCC4, ABCC5, ABCD1, ABHD16A, ABHD17A, ABI2, ABL2, ABLIM1, ABRAXAS1, ACAD10, ACKR2, ACOT11, ACSL1, ACSL3, ACTMAP, ACVR2B, ADAM17, ADAMTS14, ADAP1, ADAP2, ADGRE2, ADGRE3, ADGRE5, ADGRG5, ADM, ADM5, ADNP2, ADO, ADORA3, ADRB1, ADRM1, AEN, AFF4, AFTPH, AGAP3, AGPAT1, AGTRAP, AHNAK, AHRR, AK5, AK9, AKAP13, AKAP8, AKAP8L, AKIRIN1, ALAS1, ALG6, ALPK1, ALS2CL, AMD1, AMMECR1L, AMPD3, ANGEL1, ANKDD1A, ANKLE2, ANKMY2, ANKRD12, ANKRD13A, ANKRD22, ANKRD28, ANKRD33B, ANKZF1, ANTXR2, ANXA1, AOC1, AP5B1, APBB1IP, APBB3, APOBEC3G, APOL1, APOL2, APOL6, APOLD1, ARF4, ARFGEF2, ARFRP1, ARHGAP12, ARHGAP23, ARHGAP26, ARHGAP30, ARHGEF11, ARHGEF2, ARHGEF39, ARID2, ARID4A, ARK2N, ARL11, ARL4A, ARL5B, ARL8A, ARMC5, ARPC2, ARPC5L, ARRDC2, ARRDC3, ARRDC4, ASB13, ASB2, ASB6, ASH1L, ASPH, ASRGL1, ATF4, ATF7IP, ATG2B, ATG4D, ATG9A, ATL1, ATL3, ATM, ATOH8, ATOSB, ATP13A3, ATP1B1, ATP1B3, ATP2B1, ATP5ME, ATP6V0B, ATP6V0C, ATP6V1B2, ATP8B2, ATP8B3, ATPSCKMT, ATXN1L, AXIN1, B3GALT4, B3GNT5, B3GNT8, B4GALNT3, B4GALT3, B4GALT5, BACH1, BAG5, BAIAP2, BASP1, BATF2, BAZ1A, BBS10, BCDIN3D, BCL11A, BCL2A1, BCL2L11, BCL2L13, BCL3, BCL7B, BCLAF1, BCO2, BCOR, BICRAL, BID, BIN3, BMF, BORA, BRD2, BRD8, BRD9, BRI3BP, BRMS1L, BRPF1, BST2, BTBD19, BTBD3, BTG1, BTG2, BTG3, BTN2A1, BTN3A1, BTN3A2, BTN3A3, BUB3, BYSL, BZW1, C10orf105, C16orf54, C18orf54, C19orf44, C1orf216, C2CD2L, C3orf62, C4orf46, C5, C5orf34, C5orf63, CABLES1, CACNA2D3, CAPN3, CARD8, CARF, CARS1, CBR4, CBX4, CBX5, CBX8, CC2D1B, CCDC117, CCDC121, CCDC136, CCDC14, CCDC169, CCDC30, CCDC61, CCDC69, CCDC7, CCDC82, CCDC9, CCDC91, CCL2, CCL3, CCL4, CCL4L2, CCL5, CCM2, CCNE2, CCNF, CCNH, CCNJ, CCNL1, CCNL2, CCNYL1, CCR3, CCR5, CD180, CD1D, CD226, CD2BP2, CD300A, CD300C, CD300LB, CD300LF, CD33, CD44, CD58, CD69, CD83, CDC14A, CDC20, CDC25B, CDC42EP3, CDCA8, CDH23, CDK1, CDK9, CDKL1, CDKN2D, CEACAM1, CEACAM4, CEBPA, CEBPE, CEL, CELF1, CENPA, CENPN, CEP164, CEP250, CEP295NL, CEP41, CEP44, CEP72, CEPT1, CERS5, CFAP45, CFAP58, CFL2, CFLAR, CHD2, CHEK2, CHIC2, CHST15, CHTF8, CHUK, CIC, CIT, CKS2, CLCN3, CLEC7A, CLHC1, CLIC1, CLIP2, CLK1, CLK3, CLN8, CLTCL1, CMC1, CMC2, CNBP, CNKSR3, CNOT12, CNOT9, CNST, COA1, COG4, COL11A2, COL9A3, COQ10B, COQ5, COQ7, COQ8B, CORO1C, COX15, CPEB4, CPOX, CPS1, CPSF2, CPT2, CR1, CRAMP1, CREBRF, CRIM1, CRY1, CRYBG1, CRYBG3, CSF1R, CSF2RB, CSGALNACT1, CSNK2B, CSPP1, CSRNP1, CSRNP2, CTDSP1, CTNNAL1, CTNND1, CTPS1, CTSK, CWC25, CXCL8, CXCR2, CXCR5, CXorf65, CYFIP2, CYLD, CYP4F3, CYRIA, CYSLTR2, CYTH1, CYTH2, CYTH3, DAAM2, DACH1, DAGLB, DAPK2, DAPP1, DARS2, DBR1, DBT, DCAF10, DCAF7, DCAKD, DCTN4, DCUN1D2, DCUN1D3, DCUN1D4, DDAH2, DDHD2, DDI2, DDIT3, DDIT4, DDX19B, DDX21, DDX24, DDX39B, DDX3X, DDX60, DDX60L, DEF8, DEFA1, DENND1B, DENND2D, DENND3, DENND4A, DENND5A, DET1, DGCR2, DGKH, DGLUCY, DHRS7B, DHRS9, DHTKD1, DHX58, DIS3, DIS3L, DISP2, DIXDC1, DLX2, DNAH17, DNAH7, DNAJC2, DNAJC3, DNAJC7, DNASE1, DNMT3A, DOC2A, DOCK10, DOCK11, DOCK8, DOK2, DOP1B, DOT1L, DPH1, DSE, DTX3L, DUS2, DUS3L, DUSP10, DUSP14, DUSP16, DUSP19, DUSP2, DUSP23, DUSP3, DUSP5, DUSP6, DYNC1LI1, DYNC1LI2, DYRK2, DZIP1L, DZIP3, E2F1, E2F6, EBF3, EDEM1, EFCAB13, EGLN2, EGR1, EGR2, EGR3, EHBP1L1, EHD4, EIF1, EIF2B5, EIF3A, EIF4A1, EIF4E3, EIF5, ELK3, ELK4, EME2, EMP3, ENAH, EPB41L3, EPOR, ERCC4, ERF, ERI2, ERLIN1, ERLIN2, ERMARD, ERO1B, ERP27, ERVK3-1, ESYT1, ESYT2, ETF1, ETNK1, ETS2, EVL, EXOC3, EXTL1, F3, FADS2, FAM107B, FAM110B, FAM111A, FAM135A, FAM220A, FAM229A, FAM43A, FAM53C, FAM89B, FAM91A1, FASTKD5, FBRS, FBXL3, FBXO34, FBXW7, FCAMR, FCAR, FCGR1A, FCMR, FCRL1, FCRL2, FES, FGD3, FGR, FHL3, FHOD1, FILIP1L, FKBP11, FKTN, FLNB, FMNL3, FNBP4, FOS, FOSB, FOSL1, FOSL2, FOXP4, FPGS, FPGT, FPR2, FRA10AC1, FRAT2, FRY, FSCN1, FTH1, FUCA1, FUOM, FUT4, FYB1, G2E3, GABARAPL1, GABPB2, GABRR2, GADD45B, GADD45GIP1, GALK2, GALNS, GAS7, GBGT1, GBP2, GBP3, GDPGP1, GEMIN6, GET1, GFI1, GFPT1, GGA1, GGNBP2, GHRL, GIMAP2, GIMAP6, GIMAP8, GIN1, GIPR, GK, GLA, GLCCI1, GLIPR2, GLYCTK, GMPPA, GNA13, GNG2, GNL1, GNL3, GNRH1, GNS, GOLGB1, GOPC, GPATCH11, GPATCH2, GPATCH2L, GPR132, GPR135, GPR141, GPR183, GPR34, GPR35, GPR75, GPR82, GPR85, GPSM2, GRK6, GRPEL1, GTF2A1, GTF2B, GTF2E1, GTF2IRD1, GTPBP10, GTPBP4, GTSE1, GUK1, GZF1, H2BC12, H2BC17, H2BC3, H3C12, H4C12, H4C13, H4C2, H4C4, HACD4, HAT1, HBEGF, HBP1, HEATR5A, HEATR5B, HECA, HEMK1, HEXIM2, HHEX, HIF1A, HIPK1, HIPK3, HIVEP1, HJURP, HK3, HMGCL, HMGCR, HMGXB4, HMMR, HNRNPAB, HNRNPDL, HNRNPH1, HNRNPLL, HOMER2, HOMEZ, HOXA5, HP1BP3, HPS3, HRH1, HRH2, HS3ST3B1, HSD17B7, HSH2D, HSPA9, HSPH1, HYCC2, ICAM1, ICE2, ICOSLG, ID2, IER2, IER3, IER5, IFI30, IFIT2, IFIT3, IFNAR2, IFNGR2, IFRD1, IFT57, IGF2BP1, IGF2BP3, IGHMBP2, IL16, IL1B, IL1RAP, IL31RA, IL6R, IL6ST, IL7R, INAVA, INCENP, INF2, ING2, INKA2, INO80, INPP5B, INPP5F, INTS2, INTS3, IPMK, IQSEC3, IRAK1, IRF1, IRF2BPL, IRS2, ITGA5, ITGAL, ITGAM, ITPKB, IVD, IVNS1ABP, JAG1, JMJD1C, JMJD6, JPT1, JUN, JUNB, JUND, KANK1, KAT14, KAT2A, KBTBD2, KBTBD3, KCMF1, KCNE3, KCNJ15, KCNK17, KCTD1, KCTD12, KCTD13, KCTD18, KCTD7, KCTD9, KDM2A, KDM3A, KDM5B, KDM6A, KDM6B, KIAA0319L, KIAA1755, KICS2, KIF18B, KIF20A, KIF9, KIFC3, KIT, KLC1, KLF10, KLF16, KLF2, KLF4, KLF6, KLF9, KLHL22, KLHL36, KLHL42, KLHL5, KLHL6, KLLN, KMO, KMT2B, KNSTRN, KPNA2, KRABD4, KRABD5, KRCC1, KRI1, KSR1, L3HYPDH, LACTB, LAIR1, LANCL2, LATS2, LBR, LCP2, LENG8, LGALS12, LGALS9B, LGALS9C, LIAS, LILRA1, LILRA5, LILRB1, LILRB2, LIMA1, LMLN, LMNA, LMNB1, LMTK2, LOC102724594, LONRF1, LONRF3, LOXL3, LPAR5, LPIN1, LPIN2, LRG1, LRIF1, LRMDA, LRP12, LRP8, LRRC42, LRRC8B, LRRFIP1, LRRFIP2, LTB4R, LTBP3, LTBR, LTV1, LY6G5B, LYN, LYPLAL1, LYRM1, LYRM7, LYST, MAD2L1BP, MADD, MAFF, MAFG, MAFK, MAK, MAN2A2, MAP3K11, MAP3K14, MAP3K2, MAP3K3, MAP3K6, MAP3K8, MAP4K5, MAP7D1, MAPK6, MAPK7, MAPK8, MARCHF1, MARCHF8, MAT2B, MATK, MAVS, MBD4, MBP, MBTPS2, MCL1, MCTP1, MCUR1, MDC1, ME1, MED18, MEF2D, MEGF9, MEIS2, MERTK, METAP2, METRNL, METTL1, METTL13, METTL23, METTL25B, MFSD2A, MGME1, MICAL2, MIDEAS, MIDN, MIER1, MINDY1, MINPP1, MKI67, MKS1, MLYCD, MMACHC, MNT, MOB3C, MOK, MPPED1, MR1, MRPL23, MSANTD4, MSH6, MSMO1, MSRB1, MT-ND2, MTA3, MTCL2, MTF1, MTHFD2, MTHFS, MTMR14, MTMR4, MTRES1, MTRFR, MTURN, MTX1, MUS81, MVK, MX2, MXD1, MXD4, MYADM, MYB, MYEOV, MYG1, MYLIP, N4BP2, NAA10, NAB1, NAB2, NADK, NAGK, NAIF1, NAMPT, NAPEPLD, NAPG, NAT10, NBR1, NCAPD2, NCBP2AS2, NCF1, NCKAP5L, NCOA7, NCR3LG1, NDEL1, NDRG1, NDRG3, NDUFV3, NECAP1, NEDD9, NEIL3, NEK6, NEK9, NFAM1, NFATC1, NFATC2, NFATC2IP, NFATC3, NFE2, NFE2L2, NFKB1, NFKB2, NFKBIA, NFKBID, NFKBIE, NGDN, NGFR, NHEJ1, NHERF1, NIP7, NIPA2, NIPSNAP1, NIT1, NKTR, NLRC4, NLRC5, NLRP1, NLRX1, NME2, NME6, NME8, NMNAT1, NOP14, NOP16, NOP2, NOP9, NOTCH2, NPIPB12, NPM1, NPRL3, NR1D2, NR2F2, NR3C1, NR4A2, NR6A1, NRBP1, NREP, NRN1, NRXN2, NSD1, NSMCE1, NSMF, NSUN4, NT5C, NUBP1, NUDCD3, NUDT18, NUDT6, NUFIP2, NUP153, NUP210, NUP58, NXT1, OAS1, OAS3, OGFR, OMA1, OPRL1, OR52K1, OSGIN1, OSR2, OTULINL, OVGP1, OXSM, OXTR, P2RY11, P2RY13, P2RY2, P2RY8, PAAF1, PABIR3, PADI4, PAFAH1B2, PAFAH2, PAK1, PAK1IP1, PAN2, PAN3, PANK1, PANK2, PANK4, PAQR3, PAQR8, PARP10, PARP9, PATL1, PAXBP1, PBDC1, PCED1A, PCM1, PCNX1, PCYOX1, PCYOX1L, PDE4B, PDE4D, PDE4DIP, PDE7A, PDK1, PDLIM7, PDP1, PDZD8, PEAK3, PELI1, PELI2, PELI3, PER1, PER2, PER3, PEX1, PGAP2, PGBD2, PGM2L1, PHACTR1, PHETA1, PHF1, PHF13, PHF23, PHLDA1, PHLPP1, PHTF1, PI4K2B, PIF1, PIGM, PIGV, PIK3CG, PIK3R3, PILRB, PIM2, PIM3, PIP5K1A, PITPNB, PLA2G6, PLAGL1, PLAGL2, PLAUR, PLB1, PLCH1, PLD1, PLEKHA7, PLEKHG3, PLEKHH3, PLK3, PLK4, PLTP, PLXNA3, PMAIP1, PMF1, PMM2, PMS1, PNPLA3, PNPLA6, PNRC1, PODXL2, POLD3, POLI, POLR1A, POLR3B, POMZP3, POU2F1, PPAN, PPARD, PPFIA4, PPIL4, PPM1H, PPP1R10, PPP1R12B, PPP1R15A, PPP1R15B, PPP1R21, PPP1R3B, PPP1R3E, PPP2CA, PPP2R2A, PPP3CC, PPP3R1, PPP4R1, PPP6R3, PPRC1, PPTC7, PRAM1, PRDM1, PRDM10, PREP, PRIMPOL, PRKAB1, PRMT1, PRNP, PRPS1, PRPS2, PRR5L, PRXL2C, PSAP, PSEN1, PSMD11, PSME4, PSRC1, PTAFR, PTCD2, PTCH1, PTEN, PTGER2, PTGER4, PTH2R, PTK2B, PTPN11, PTPN22, PTPN6, PTPRE, PTPRJ, PTS, PUM3, PURA, PURB, PUS10, PVR, PWP1, PXMP4, PXN, PYGO2, QRICH2, R3HDM2, RAB11FIP1, RAB2A, RAB2B, RAB37, RAB3C, RAB3D, RAB5A, RAB5IF, RAB7B, RAB8B, RAC2, RAD52, RAI1, RALA, RALY, RANBP1, RANGAP1, RAP1B, RAP2A, RAP2C, RARA, RARB, RARG, RASA3, RASAL1, RASGRP4, RASSF2, RASSF5, RB1CC1, RBBP6, RBM12B, RBM3, RBM4, RBM44, RBM47, RBPJ, RBSN, RC3H1, RCBTB2, RCOR3, RCSD1, RECQL5, RELB, RELL1, REPIN1, REST, RETSAT, REV3L, REXO5, RFX2, RFXAP, RGL4, RGS2, RGS8, RHBDF2, RHEB, RHOQ, RHOU, RICTOR, RIF1, RILPL2, RINL, RINT1, RIOK1, RIPK1, RIT1, RMC1, RMI1, RMP64, RNF121, RNF122, RNF125, RNF126, RNF135, RNF144A, RNF146, RNF168, RNF170, RNF19A, RNF19B, RNF20, RNF25, RNF26, RNF4, RPAP2, RPF1, RPGR, RPL36A, RPL36AL, RPL39, RPS2, RPS29, RPS6KA5, RREB1, RRM2, RRM2B, RRP15, RSRC2, RTN4, RTN4IP1, RUMY1, RUMY2, RUMY3, RUMY4, RUNX1, RWDD2B, S100PBP, SACK1D, SACK1G, SAMD10, SAMD8, SAMD9L, SAMHD1, SAT1, SBNO1, SCD, SCRN1, SDCBP, SDE2, SDF2, SDHAF3, SDSL, SEH1L, SELP, SEMA4B, SEMA4C, SEMA6B, SEMA7A, SENP5, SERPINE1, SERTAD1, SERTAD2, SERTAD3, SETD1A, SETD1B, SETD5, SF1, SFPQ, SFXN3, SH2B3, SH2D3C, SH3BP1, SH3BP5L, SH3GL1, SH3RF3, SH3TC1, SHOC2, SHOX2, SIAH2, SIAH3, SIGLEC1, SIGLEC11, SIGLEC12, SIGLEC14, SIGLEC16, SIGLEC7, SIGLEC9, SIK3, SIN3A, SIN3B, SINHCAF, SIRPB1, SIRPB2, SIRPD, SIRT1, SIRT5, SIRT7, SKAP2, SKIL, SKP2, SLA, SLBP, SLC12A7, SLC15A2, SLC16A13, SLC16A3, SLC16A7, SLC18A1, SLC20A1, SLC22A4, SLC24A1, SLC25A25, SLC25A28, SLC25A32, SLC25A33, SLC25A45, SLC29A1, SLC29A3, SLC31A1, SLC31A2, SLC35B3, SLC35E2B, SLC36A1, SLC36A4, SLC38A1, SLC38A2, SLC39A8, SLC3A2, SLC43A2, SLC44A3, SLC6A6, SLC7A6OS, SLC8A1, SLFN11, SLFN5, SLU7, SLX4IP, SMAD3, SMAP2, SMARCA2, SMARCAL1, SMARCD1, SMIM3, SMIM35, SMOX, SMPD2, SMUG1, SMURF1, SNAPC2, SNX18, SNX2, SNX9, SOBP, SOCS1, SOCS3, SOCS5, SOWAHD, SOX4, SPACA6, SPAG9, SPATA9, SPECC1, SPEF2, SPG11, SPN, SPTBN1, SQLE, SQSTM1, SREK1, SRF, SRSF2, SRSF4, SRSF5, SS18L1, ST3GAL1, ST6GAL1, STAC3, STAG2, STAT2, STAT5B, STING1, STK17A, STK38, STK40, STMP1, STRIP1, STX11, STX16, STX5, SUCNR1, SULF2, SUOX, SUPT20H, SYNCRIP, SYNPO2, SYS1, SYT2, TADA3, TAF5L, TAGAP, TAGLN2, TANK, TAPBPL, TARS1, TARS2, TARS3, TAS2R4, TASOR2, TBC1D23, TBC1D3, TBC1D30, TBC1D3B, TBC1D3E, TBC1D3G, TBC1D3I, TBC1D3K, TBC1D3L, TBC1D4, TBC1D5, TBCK, TBK1, TBL2, TCAIM, TCEANC2, TCF7, TCP11L2, TDG, TEAD3, TECPR2, TECR, TEDC1, TENT4A, TENT5A, TESK1, TESPA1, TFCP2, TFRC, TG, TGFBR3, TGIF1, TGIF2, TGM2, TGM5, THAP2, THBS1, THEMIS2, THRA, TIA1, TICAM1, TIPARP, TIPE1, TJP2, TK2, TLE3, TLR2, TMA7, TMC6, TMEM106B, TMEM123, TMEM156, TMEM160, TMEM165, TMEM175, TMEM18, TMEM229B, TMEM260, TMEM273, TMEM43, TMEM67, TMEM79, TMEM87A, TMEM97, TMOD2, TMPRSS4, TMT1A, TNF, TNFAIP2, TNFAIP3, TNFRSF10A, TNFRSF10B, TNFRSF10C, TNFRSF10D, TNFRSF12A, TNFRSF13C, TNFRSF8, TNFRSF9, TNFSF9, TOB1, TOB2, TOGARAM2, TOM1, TOMM20, TOMM5, TOP1, TOPORS, TOR1B, TOR4A, TP53INP2, TP53RK, TPCN1, TPCN2, TPGS1, TPM3, TPM4, TPP1, TRAF3, TRAF3IP3, TRAF4, TREM1, TRIB1, TRIB3, TRIM11, TRIM14, TRIM24, TRIM25, TRIM59, TRIM66, TRIM69, TRIM8, TRMT10B, TRMT11, TRMT13, TRMT1L, TRMT6, TRPM2, TSC22D2, TSC22D3, TSEN2, TSPAN14, TTC13, TTC14, TTC23, TTC39C, TTLL4, TUBA1C, TUBA4A, TUBE1, TUBGCP4, TUFT1, TULP4, TUT1, TXNRD1, TYMP, TYSND1, TYW1B, UBA2, UBA5, UBALD1, UBC, UBE2C, UBE2J1, UBE2V1, UBE2Z, UBE3B, UBR5, UFD1, UNC13D, UNC5C, UPP1, UQCRFS1, URGCP, USF3, USP1, USP15, USP16, USP36, USP4, USP40, UTP4, VAMP1, VCL, VEGFA, VIPAS39, VLDLR, VMP1, VPS26C, VPS35L, VPS37A, VSIR, WAC, WASHC2C, WDFY4, WDR1, WDR26, WDR43, WDR45B, WDR89, WDR90, WDR91, WHR1, WIPF1, WIZ, WRN, XBP1, XPO1, YBX3, YPEL2, YPEL5, YRDC, YY1, YY2, ZBED11, ZBED6, ZBED8L, ZBTB10, ZBTB11, ZBTB2, ZBTB21, ZBTB35, ZBTB37, ZBTB39, ZBTB43, ZBTB46, ZBTB7A, ZBTB7C, ZC3H12A, ZC3H12D, ZC3H4, ZC3H6, ZC3HAV1, ZEB2, ZFAND5, ZFHX2, ZFP36, ZFP62, ZFP90, ZFYVE21, ZKSCAN1, ZKSCAN3, ZMYM1, ZMYND12, ZMYND8, ZNF12, ZNF138, ZNF143, ZNF175, ZNF226, ZNF248, ZNF267, ZNF275, ZNF276, ZNF292, ZNF296, ZNF302, ZNF311, ZNF319, ZNF324, ZNF333, ZNF335, ZNF33A, ZNF343, ZNF397, ZNF398, ZNF429, ZNF431, ZNF487, ZNF503, ZNF514, ZNF543, ZNF546, ZNF558, ZNF577, ZNF585A, ZNF585B, ZNF594, ZNF597, ZNF598, ZNF605, ZNF606, ZNF619, ZNF623, ZNF639, ZNF641, ZNF646, ZNF671, ZNF672, ZNF674, ZNF687, ZNF692, ZNF70, ZNF710, ZNF74, ZNF76, ZNF774, ZNF780A, ZNF780B, ZNF789, ZNF790, ZNF800, ZNF850, ZNF862, ZNFX1, ZPR1, ZRANB1, ZSCAN23, ZSCAN30

Column: 12915_2018_608_MOESM2_ESM.xlsx-ST1-ext_gene
Genes (1679): AARS1, AASDHPPT, ABCA1, ABCA13, ABCB8, ABCC4, ABCC5, ABCD1, ABHD16A, ABHD17A, ABI2, ABL2, ABLIM1, ABRAXAS1, ACAD10, ACKR2, ACOT11, ACSL1, ACSL3, ACTMAP, ACVR2B, ADAM17, ADAMTS14, ADAP1, ADAP2, ADGRE2, ADGRE3, ADGRE5, ADGRG5, ADM, ADM5, ADNP2, ADO, ADORA3, ADRB1, ADRM1, AEN, AFF4, AFTPH, AGAP3, AGPAT1, AGTRAP, AHNAK, AHRR, AK5, AK9, AKAP13, AKAP8, AKAP8L, AKIRIN1, ALAS1, ALG6, ALPK1, ALS2CL, AMD1, AMMECR1L, AMPD3, ANGEL1, ANKDD1A, ANKLE2, ANKMY2, ANKRD12, ANKRD13A, ANKRD22, ANKRD28, ANKRD33B, ANKZF1, ANTXR2, ANXA1, AOC1, AP5B1, APBB1IP, APBB3, APOBEC3G, APOL1, APOL2, APOL6, APOLD1, ARF4, ARFGEF2, ARFRP1, ARHGAP12, ARHGAP23, ARHGAP26, ARHGAP30, ARHGEF11, ARHGEF2, ARHGEF39, ARID2, ARID4A, ARK2N, ARL11, ARL4A, ARL5B, ARL8A, ARMC5, ARPC2, ARPC5L, ARRDC2, ARRDC3, ARRDC4, ASB13, ASB2, ASB6, ASH1L, ASPH, ASRGL1, ATF4, ATF7IP, ATG2B, ATG4D, ATG9A, ATL1, ATL3, ATM, ATOH8, ATOSB, ATP13A3, ATP1B1, ATP1B3, ATP2B1, ATP5ME, ATP6V0B, ATP6V0C, ATP6V1B2, ATP8B2, ATP8B3, ATPSCKMT, ATXN1L, AXIN1, B3GALT4, B3GNT5, B3GNT8, B4GALNT3, B4GALT3, B4GALT5, BACH1, BAG5, BAIAP2, BASP1, BATF2, BAZ1A, BBS10, BCDIN3D, BCL11A, BCL2A1, BCL2L11, BCL2L13, BCL3, BCL7B, BCLAF1, BCO2, BCOR, BICRAL, BID, BIN3, BMF, BORA, BRD2, BRD8, BRD9, BRI3BP, BRMS1L, BRPF1, BST2, BTBD19, BTBD3, BTG1, BTG2, BTG3, BTN2A1, BTN3A1, BTN3A2, BTN3A3, BUB3, BYSL, BZW1, C10orf105, C16orf54, C18orf54, C19orf44, C1orf216, C2CD2L, C3orf62, C4orf46, C5, C5orf34, C5orf63, CABLES1, CACNA2D3, CAPN3, CARD8, CARF, CARS1, CBR4, CBX4, CBX5, CBX8, CC2D1B, CCDC117, CCDC121, CCDC136, CCDC14, CCDC169, CCDC30, CCDC61, CCDC69, CCDC7, CCDC82, CCDC9, CCDC91, CCL2, CCL3, CCL4, CCL4L2, CCL5, CCM2, CCNE2, CCNF, CCNH, CCNJ, CCNL1, CCNL2, CCNYL1, CCR3, CCR5, CD180, CD1D, CD226, CD2BP2, CD300A, CD300C, CD300LB, CD300LF, CD33, CD44, CD58, CD69, CD83, CDC14A, CDC20, CDC25B, CDC42EP3, CDCA8, CDH23, CDK1, CDK9, CDKL1, CDKN2D, CEACAM1, CEACAM4, CEBPA, CEBPE, CEL, CELF1, CENPA, CENPN, CEP164, CEP250, CEP295NL, CEP41, CEP44, CEP72, CEPT1, CERS5, CFAP45, CFAP58, CFL2, CFLAR, CHD2, CHEK2, CHIC2, CHST15, CHTF8, CHUK, CIC, CIT, CKS2, CLCN3, CLEC7A, CLHC1, CLIC1, CLIP2, CLK1, CLK3, CLN8, CLTCL1, CMC1, CMC2, CNBP, CNKSR3, CNOT12, CNOT9, CNST, COA1, COG4, COL11A2, COL9A3, COQ10B, COQ5, COQ7, COQ8B, CORO1C, COX15, CPEB4, CPOX, CPS1, CPSF2, CPT2, CR1, CRAMP1, CREBRF, CRIM1, CRY1, CRYBG1, CRYBG3, CSF1R, CSF2RB, CSGALNACT1, CSNK2B, CSPP1, CSRNP1, CSRNP2, CTDSP1, CTNNAL1, CTNND1, CTPS1, CTSK, CWC25, CXCL8, CXCR2, CXCR5, CXorf65, CYFIP2, CYLD, CYP4F3, CYRIA, CYSLTR2, CYTH1, CYTH2, CYTH3, DAAM2, DACH1, DAGLB, DAPK2, DAPP1, DARS2, DBR1, DBT, DCAF10, DCAF7, DCAKD, DCTN4, DCUN1D2, DCUN1D3, DCUN1D4, DDAH2, DDHD2, DDI2, DDIT3, DDIT4, DDX19B, DDX21, DDX24, DDX39B, DDX3X, DDX60, DDX60L, DEF8, DEFA1, DENND1B, DENND2D, DENND3, DENND4A, DENND5A, DET1, DGCR2, DGKH, DGLUCY, DHRS7B, DHRS9, DHTKD1, DHX58, DIS3, DIS3L, DISP2, DIXDC1, DLX2, DNAH17, DNAH7, DNAJC2, DNAJC3, DNAJC7, DNASE1, DNMT3A, DOC2A, DOCK10, DOCK11, DOCK8, DOK2, DOP1B, DOT1L, DPH1, DSE, DTX3L, DUS2, DUS3L, DUSP10, DUSP14, DUSP16, DUSP19, DUSP2, DUSP23, DUSP3, DUSP5, DUSP6, DYNC1LI1, DYNC1LI2, DYRK2, DZIP1L, DZIP3, E2F1, E2F6, EBF3, EDEM1, EFCAB13, EGLN2, EGR1, EGR2, EGR3, EHBP1L1, EHD4, EIF1, EIF2B5, EIF3A, EIF4A1, EIF4E3, EIF5, ELK3, ELK4, EME2, EMP3, ENAH, EPB41L3, EPOR, ERCC4, ERF, ERI2, ERLIN1, ERLIN2, ERMARD, ERO1B, ERP27, ERVK3-1, ESYT1, ESYT2, ETF1, ETNK1, ETS2, EVL, EXOC3, EXTL1, F3, FADS2, FAM107B, FAM110B, FAM111A, FAM135A, FAM220A, FAM229A, FAM43A, FAM53C, FAM89B, FAM91A1, FASTKD5, FBRS, FBXL3, FBXO34, FBXW7, FCAMR, FCAR, FCGR1A, FCMR, FCRL1, FCRL2, FES, FGD3, FGR, FHL3, FHOD1, FILIP1L, FKBP11, FKTN, FLNB, FMNL3, FNBP4, FOS, FOSB, FOSL1, FOSL2, FOXP4, FPGS, FPGT, FPR2, FRA10AC1, FRAT2, FRY, FSCN1, FTH1, FUCA1, FUOM, FUT4, FYB1, G2E3, GABARAPL1, GABPB2, GABRR2, GADD45B, GADD45GIP1, GALK2, GALNS, GAS7, GBGT1, GBP2, GBP3, GDPGP1, GEMIN6, GET1, GFI1, GFPT1, GGA1, GGNBP2, GHRL, GIMAP2, GIMAP6, GIMAP8, GIN1, GIPR, GK, GLA, GLCCI1, GLIPR2, GLYCTK, GMPPA, GNA13, GNG2, GNL1, GNL3, GNRH1, GNS, GOLGB1, GOPC, GPATCH11, GPATCH2, GPATCH2L, GPR132, GPR135, GPR141, GPR183, GPR34, GPR35, GPR75, GPR82, GPR85, GPSM2, GRK6, GRPEL1, GTF2A1, GTF2B, GTF2E1, GTF2IRD1, GTPBP10, GTPBP4, GTSE1, GUK1, GZF1, H2BC12, H2BC17, H2BC3, H3C12, H4C12, H4C13, H4C2, H4C4, HACD4, HAT1, HBEGF, HBP1, HEATR5A, HEATR5B, HECA, HEMK1, HEXIM2, HHEX, HIF1A, HIPK1, HIPK3, HIVEP1, HJURP, HK3, HMGCL, HMGCR, HMGXB4, HMMR, HNRNPAB, HNRNPDL, HNRNPH1, HNRNPLL, HOMER2, HOMEZ, HOXA5, HP1BP3, HPS3, HRH1, HRH2, HS3ST3B1, HSD17B7, HSH2D, HSPA9, HSPH1, HYCC2, ICAM1, ICE2, ICOSLG, ID2, IER2, IER3, IER5, IFI30, IFIT2, IFIT3, IFNAR2, IFNGR2, IFRD1, IFT57, IGF2BP1, IGF2BP3, IGHMBP2, IL16, IL1B, IL1RAP, IL31RA, IL6R, IL6ST, IL7R, INAVA, INCENP, INF2, ING2, INKA2, INO80, INPP5B, INPP5F, INTS2, INTS3, IPMK, IQSEC3, IRAK1, IRF1, IRF2BPL, IRS2, ITGA5, ITGAL, ITGAM, ITPKB, IVD, IVNS1ABP, JAG1, JMJD1C, JMJD6, JPT1, JUN, JUNB, JUND, KANK1, KAT14, KAT2A, KBTBD2, KBTBD3, KCMF1, KCNE3, KCNJ15, KCNK17, KCTD1, KCTD12, KCTD13, KCTD18, KCTD7, KCTD9, KDM2A, KDM3A, KDM5B, KDM6A, KDM6B, KIAA0319L, KIAA1755, KICS2, KIF18B, KIF20A, KIF9, KIFC3, KIT, KLC1, KLF10, KLF16, KLF2, KLF4, KLF6, KLF9, KLHL22, KLHL36, KLHL42, KLHL5, KLHL6, KLLN, KMO, KMT2B, KNSTRN, KPNA2, KRABD4, KRABD5, KRCC1, KRI1, KSR1, L3HYPDH, LACTB, LAIR1, LANCL2, LATS2, LBR, LCP2, LENG8, LGALS12, LGALS9B, LGALS9C, LIAS, LILRA1, LILRA5, LILRB1, LILRB2, LIMA1, LMLN, LMNA, LMNB1, LMTK2, LOC102724594, LONRF1, LONRF3, LOXL3, LPAR5, LPIN1, LPIN2, LRG1, LRIF1, LRMDA, LRP12, LRP8, LRRC42, LRRC8B, LRRFIP1, LRRFIP2, LTB4R, LTBP3, LTBR, LTV1, LY6G5B, LYN, LYPLAL1, LYRM1, LYRM7, LYST, MAD2L1BP, MADD, MAFF, MAFG, MAFK, MAK, MAN2A2, MAP3K11, MAP3K14, MAP3K2, MAP3K3, MAP3K6, MAP3K8, MAP4K5, MAP7D1, MAPK6, MAPK7, MAPK8, MARCHF1, MARCHF8, MAT2B, MATK, MAVS, MBD4, MBP, MBTPS2, MCL1, MCTP1, MCUR1, MDC1, ME1, MED18, MEF2D, MEGF9, MEIS2, MERTK, METAP2, METRNL, METTL1, METTL13, METTL23, METTL25B, MFSD2A, MGME1, MICAL2, MIDEAS, MIDN, MIER1, MINDY1, MINPP1, MKI67, MKS1, MLYCD, MMACHC, MNT, MOB3C, MOK, MPPED1, MR1, MRPL23, MSANTD4, MSH6, MSMO1, MSRB1, MT-ND2, MTA3, MTCL2, MTF1, MTHFD2, MTHFS, MTMR14, MTMR4, MTRES1, MTRFR, MTURN, MTX1, MUS81, MVK, MX2, MXD1, MXD4, MYADM, MYB, MYEOV, MYG1, MYLIP, N4BP2, NAA10, NAB1, NAB2, NADK, NAGK, NAIF1, NAMPT, NAPEPLD, NAPG, NAT10, NBR1, NCAPD2, NCBP2AS2, NCF1, NCKAP5L, NCOA7, NCR3LG1, NDEL1, NDRG1, NDRG3, NDUFV3, NECAP1, NEDD9, NEIL3, NEK6, NEK9, NFAM1, NFATC1, NFATC2, NFATC2IP, NFATC3, NFE2, NFE2L2, NFKB1, NFKB2, NFKBIA, NFKBID, NFKBIE, NGDN, NGFR, NHEJ1, NHERF1, NIP7, NIPA2, NIPSNAP1, NIT1, NKTR, NLRC4, NLRC5, NLRP1, NLRX1, NME2, NME6, NME8, NMNAT1, NOP14, NOP16, NOP2, NOP9, NOTCH2, NPIPB12, NPM1, NPRL3, NR1D2, NR2F2, NR3C1, NR4A2, NR6A1, NRBP1, NREP, NRN1, NRXN2, NSD1, NSMCE1, NSMF, NSUN4, NT5C, NUBP1, NUDCD3, NUDT18, NUDT6, NUFIP2, NUP153, NUP210, NUP58, NXT1, OAS1, OAS3, OGFR, OMA1, OPRL1, OR52K1, OSGIN1, OSR2, OTULINL, OVGP1, OXSM, OXTR, P2RY11, P2RY13, P2RY2, P2RY8, PAAF1, PABIR3, PADI4, PAFAH1B2, PAFAH2, PAK1, PAK1IP1, PAN2, PAN3, PANK1, PANK2, PANK4, PAQR3, PAQR8, PARP10, PARP9, PATL1, PAXBP1, PBDC1, PCED1A, PCM1, PCNX1, PCYOX1, PCYOX1L, PDE4B, PDE4D, PDE4DIP, PDE7A, PDK1, PDLIM7, PDP1, PDZD8, PEAK3, PELI1, PELI2, PELI3, PER1, PER2, PER3, PEX1, PGAP2, PGBD2, PGM2L1, PHACTR1, PHETA1, PHF1, PHF13, PHF23, PHLDA1, PHLPP1, PHTF1, PI4K2B, PIF1, PIGM, PIGV, PIK3CG, PIK3R3, PILRB, PIM2, PIM3, PIP5K1A, PITPNB, PLA2G6, PLAGL1, PLAGL2, PLAUR, PLB1, PLCH1, PLD1, PLEKHA7, PLEKHG3, PLEKHH3, PLK3, PLK4, PLTP, PLXNA3, PMAIP1, PMF1, PMM2, PMS1, PNPLA3, PNPLA6, PNRC1, PODXL2, POLD3, POLI, POLR1A, POLR3B, POMZP3, POU2F1, PPAN, PPARD, PPFIA4, PPIL4, PPM1H, PPP1R10, PPP1R12B, PPP1R15A, PPP1R15B, PPP1R21, PPP1R3B, PPP1R3E, PPP2CA, PPP2R2A, PPP3CC, PPP3R1, PPP4R1, PPP6R3, PPRC1, PPTC7, PRAM1, PRDM1, PRDM10, PREP, PRIMPOL, PRKAB1, PRMT1, PRNP, PRPS1, PRPS2, PRR5L, PRXL2C, PSAP, PSEN1, PSMD11, PSME4, PSRC1, PTAFR, PTCD2, PTCH1, PTEN, PTGER2, PTGER4, PTH2R, PTK2B, PTPN11, PTPN22, PTPN6, PTPRE, PTPRJ, PTS, PUM3, PURA, PURB, PUS10, PVR, PWP1, PXMP4, PXN, PYGO2, QRICH2, R3HDM2, RAB11FIP1, RAB2A, RAB2B, RAB37, RAB3C, RAB3D, RAB5A, RAB5IF, RAB7B, RAB8B, RAC2, RAD52, RAI1, RALA, RALY, RANBP1, RANGAP1, RAP1B, RAP2A, RAP2C, RARA, RARB, RARG, RASA3, RASAL1, RASGRP4, RASSF2, RASSF5, RB1CC1, RBBP6, RBM12B, RBM3, RBM4, RBM44, RBM47, RBPJ, RBSN, RC3H1, RCBTB2, RCOR3, RCSD1, RECQL5, RELB, RELL1, REPIN1, REST, RETSAT, REV3L, REXO5, RFX2, RFXAP, RGL4, RGS2, RGS5, RGS8, RHBDF2, RHEB, RHOQ, RHOU, RICTOR, RIF1, RILPL2, RINL, RINT1, RIOK1, RIPK1, RIT1, RMC1, RMI1, RMP64, RNF121, RNF122, RNF125, RNF126, RNF135, RNF144A, RNF146, RNF168, RNF170, RNF19A, RNF19B, RNF20, RNF25, RNF26, RNF4, RPAP2, RPF1, RPGR, RPL36A, RPL36AL, RPL39, RPS2, RPS29, RPS6KA5, RREB1, RRM2, RRM2B, RRP15, RSRC2, RTN4, RTN4IP1, RUMY1, RUMY2, RUMY3, RUMY4, RUNX1, RWDD2B, S100PBP, SACK1D, SACK1G, SAMD10, SAMD8, SAMD9L, SAMHD1, SAT1, SBNO1, SCD, SCRN1, SDCBP, SDE2, SDF2, SDHAF3, SDSL, SEH1L, SELP, SEMA4B, SEMA4C, SEMA6B, SEMA7A, SENP5, SERPINE1, SERTAD1, SERTAD2, SERTAD3, SETD1A, SETD1B, SETD5, SF1, SFPQ, SFXN3, SH2B3, SH2D3C, SH3BP1, SH3BP5L, SH3GL1, SH3RF3, SH3TC1, SHOC2, SHOX2, SIAH2, SIAH3, SIGLEC1, SIGLEC11, SIGLEC12, SIGLEC14, SIGLEC16, SIGLEC7, SIGLEC9, SIK3, SIN3A, SIN3B, SINHCAF, SIRPB1, SIRPB2, SIRPD, SIRT1, SIRT5, SIRT7, SKAP2, SKIL, SKP2, SLA, SLBP, SLC12A7, SLC15A2, SLC16A13, SLC16A3, SLC16A7, SLC18A1, SLC20A1, SLC22A4, SLC24A1, SLC25A25, SLC25A28, SLC25A32, SLC25A33, SLC25A45, SLC29A1, SLC29A3, SLC31A1, SLC31A2, SLC35B3, SLC35E2B, SLC36A1, SLC36A4, SLC38A1, SLC38A2, SLC39A8, SLC3A2, SLC43A2, SLC44A3, SLC6A6, SLC7A6OS, SLC8A1, SLFN11, SLFN5, SLU7, SLX4IP, SMAD3, SMAP2, SMARCA2, SMARCAL1, SMARCD1, SMIM3, SMIM35, SMOX, SMPD2, SMUG1, SMURF1, SNAPC2, SNX18, SNX2, SNX9, SOBP, SOCS1, SOCS3, SOCS5, SOWAHD, SOX4, SPACA6, SPAG9, SPATA9, SPECC1, SPEF2, SPG11, SPN, SPTBN1, SQLE, SQSTM1, SREK1, SRF, SRSF2, SRSF4, SRSF5, SS18L1, ST3GAL1, ST6GAL1, STAC3, STAG2, STAT2, STAT5B, STING1, STK17A, STK38, STK40, STMP1, STRIP1, STX11, STX16, STX5, SUCNR1, SULF2, SUOX, SUPT20H, SYNCRIP, SYNPO2, SYS1, SYT2, TADA3, TAF5L, TAGAP, TAGLN2, TANK, TAPBPL, TARS1, TARS2, TARS3, TAS2R4, TASOR2, TBC1D23, TBC1D3, TBC1D30, TBC1D3B, TBC1D3E, TBC1D3G, TBC1D3I, TBC1D3K, TBC1D3L, TBC1D4, TBC1D5, TBCK, TBK1, TBL2, TCAIM, TCEANC2, TCF7, TCP11L2, TDG, TEAD3, TECPR2, TECR, TEDC1, TENT4A, TENT5A, TESK1, TESPA1, TFCP2, TFRC, TG, TGFBR3, TGIF1, TGIF2, TGM2, TGM5, THAP2, THBS1, THEMIS2, THRA, TIA1, TICAM1, TIPARP, TIPE1, TJP2, TK2, TLE3, TLR2, TMA7, TMC6, TMEM106B, TMEM123, TMEM156, TMEM160, TMEM165, TMEM175, TMEM18, TMEM229B, TMEM260, TMEM273, TMEM43, TMEM67, TMEM79, TMEM87A, TMEM97, TMOD2, TMPRSS4, TMT1A, TNF, TNFAIP2, TNFAIP3, TNFRSF10A, TNFRSF10B, TNFRSF10C, TNFRSF10D, TNFRSF12A, TNFRSF13C, TNFRSF8, TNFRSF9, TNFSF9, TOB1, TOB2, TOGARAM2, TOM1, TOMM20, TOMM5, TOP1, TOPORS, TOR1B, TOR4A, TP53INP2, TP53RK, TPCN1, TPCN2, TPGS1, TPM3, TPM4, TPP1, TRAF3, TRAF3IP3, TRAF4, TREM1, TRIB1, TRIB3, TRIM11, TRIM14, TRIM24, TRIM25, TRIM59, TRIM66, TRIM69, TRIM8, TRMT10B, TRMT11, TRMT13, TRMT1L, TRMT6, TRPM2, TSC22D2, TSC22D3, TSEN2, TSPAN14, TTC13, TTC14, TTC23, TTC39C, TTLL4, TUBA1C, TUBA4A, TUBE1, TUBGCP4, TUFT1, TULP4, TUT1, TXNRD1, TYMP, TYSND1, TYW1B, UBA2, UBA5, UBALD1, UBC, UBE2C, UBE2J1, UBE2V1, UBE2Z, UBE3B, UBR5, UFD1, UNC13D, UNC5C, UPP1, UQCRFS1, URGCP, USF3, USP1, USP15, USP16, USP36, USP4, USP40, UTP4, VAMP1, VCL, VEGFA, VIPAS39, VLDLR, VMP1, VPS26C, VPS35L, VPS37A, VSIR, WAC, WASHC2C, WDFY4, WDR1, WDR26, WDR43, WDR45B, WDR89, WDR90, WDR91, WHR1, WIPF1, WIZ, WRN, XBP1, XPO1, YBX3, YPEL2, YPEL5, YRDC, YY1, YY2, ZBED11, ZBED6, ZBED8L, ZBTB10, ZBTB11, ZBTB2, ZBTB21, ZBTB35, ZBTB37, ZBTB39, ZBTB43, ZBTB46, ZBTB7A, ZBTB7C, ZC3H12A, ZC3H12D, ZC3H4, ZC3H6, ZC3HAV1, ZEB2, ZFAND5, ZFHX2, ZFP36, ZFP62, ZFP90, ZFYVE21, ZKSCAN1, ZKSCAN3, ZMYM1, ZMYND12, ZMYND8, ZNF12, ZNF138, ZNF143, ZNF175, ZNF226, ZNF248, ZNF267, ZNF275, ZNF276, ZNF292, ZNF296, ZNF302, ZNF311, ZNF319, ZNF324, ZNF333, ZNF335, ZNF33A, ZNF343, ZNF397, ZNF398, ZNF429, ZNF431, ZNF487, ZNF503, ZNF514, ZNF543, ZNF546, ZNF558, ZNF577, ZNF585A, ZNF585B, ZNF594, ZNF597, ZNF598, ZNF605, ZNF606, ZNF619, ZNF623, ZNF639, ZNF641, ZNF646, ZNF671, ZNF672, ZNF674, ZNF687, ZNF692, ZNF70, ZNF710, ZNF74, ZNF76, ZNF774, ZNF780A, ZNF780B, ZNF789, ZNF790, ZNF800, ZNF850, ZNF862, ZNFX1, ZPR1, ZRANB1, ZSCAN23, ZSCAN30
